Gene lists read by software from the paper's tables and supplementary files (Rummagene). Names were converted to human gene symbols, whatever the organism studied; row order is not kept.

Genes (10): F2, F12, F10, F11, F5, F3, F9, ATP5PF, F8, F7
Column: fpsyt-14-1297952.nxml-Table_7-Feature; fpsyt-14-1297952.nxml-Table_8-Feature

Genes (5): F9, F10, F8, F12, F11
Column: fpsyt-14-1297952.nxml-Table_9-Feature

Paper: PMC10940331
